Paper: PMC5041489
Source: Rummagene, which extracts columns of genes from supplementary tables. Genes are given as human symbols even where the study used another organism, and not in the table's order.

Column: supp_gkw700_nar-03294-met-g-2015-File021.xlsx-DEGs-Transcript_IDs
Caption: SUPPLEMENTARY DATA
Genes (83): DNMT1, CDC26, MORF4L1, IFT25, TMA7, MEA1, HHLA1, NDUFS6, UQCRQ, WDR45, SET, WSB1, TMED9, NDUFB9, ARID4B, HMGN2, EREG, EMC4, SYPL1, CNIH4, SPCS2, SLU7, LUC7L3, TMED2, CALM2, SFT2D1, BLCAP, PLP2, C6orf62, TTC1, PPP1CB, ARF1, YJEFN3, CWC25, CYC1, RPL28, TRIP11, CLDN4, COX20, ORMDL2, MOB4, MRPL27, SSR4, PSMA7, CCDC47, SDAD1, RPS27L, RAB7A, COX7B, HERC4, UPF3B, P4HB, HNRNPC, SDHAF2, NDUFA12, RPS21, PRDX3, CGGBP1, NDUFB3, BIRC3, AGR2, MYL12A, PUF60, HP1BP3, IER3, ETF1, SEC14L1, MRPL33, ATP5PF, MAGT1, CASP4, GCSH, RNF181, HSP90AA1, NOP10, AKR1C2, RPL27, ANAPC16, RPL26L1, MDH1, LGALS3, UQCR10, HMGN1

Column: supp_gkw700_nar-03294-met-g-2015-File021.xlsx-DEGs_with_Annotations-AGR2
Caption: SUPPLEMENTARY DATA
Genes (37): SET, TMED9, MEA1, UQCC2, SYPL1, MORF4L1, TMED2, MAGT1, NOP10, CASP4, PLP2, EMC4, ORMDL2, HP1BP3, LGALS3, CYC1, CNIH4, DNMT1, ETF1, UPF3B, LUC7L3, MDH1, YJEFN3, ARID4B, CWC25, SPCS2, IER3, SDAD1, CLDN4, GCSH, EREG, P4HB, SDHAF2, SSR4, BLCAP, PUF60, SLU7

Column: supp_gkw700_nar-03294-met-g-2015-File020.xlsx-Sheet1-Transcript_IDs
Caption: SUPPLEMENTARY DATA
Genes (823): CSNK2A1, WDR18, COPS6, NOL7, ATIC, TRMT112, RPS3, KHDRBS1, FN3KRP, PLAAT4, ACADVL, RBIS, TERF2IP, HEATR5A, CUTC, GALE, POLR2D, TAF12, COMT, RPS2, NDUFA3, ACTL6A, PFN2, SHISA2, RNF126, BABAM1, CCT3, NAE1, NDUFA6, TMEM14B, SRP72, RUVBL1, ACAT2, UBA1, MRPL36, GPS1, ABRACL, STIP1, PGP, PPA2, ATL3, RAB8A, SF3B4, ACOT9, BAG3, H3-3B, SNX3, PGD, NUDT4, NUDT1, ATP5MC1, ZNF410, TUBA1B, DEK, RAC2, TPD52L1, CAPNS1, SIRT7, WDR13, FBXO7, LASP1, GSS, PRC1, MAP7D1, LAD1, MRPS11, CBR3, FAHD1, YTHDF2, RUVBL2, RPS27A, ATPAF1, ILK, BAD, NT5C3B, CLPP, PRSS3, FOSL1, ZFPL1, THOC3, SCRN2, CIAPIN1, TK1, PSMC3IP, EIF4E, MAD2L2, KNSTRN, RPS13, MRPS14, MTFP1, TPM3, HNRNPR, PEDS1-UBE2V1, IMP3, CAPZB, WSB2, FUNDC2, EIF5, BABAM2, PCNP, PGLS, EFTUD2, PDXK, ENO1, SPG21, STARD10, MRPS12, APRT, DDX24, SRXN1, MOK, RPSA, NMI, UQCRC1, SPINT1, TPGS2, PPP5C, RPS15, OXA1L, ZNF22, LSM1, ARL2, PSMC5, MTX2, EEF1D, PSMB2, DBNL, WDR12, TIMM17B, RAB5IF, ITPA, NOPCHAP1, ZFAND2B, MAF1, MTCH1, EIF3K, SLC25A6, RHOD, IRAK1, SNRPA, DRG1, ETFA, UBE2F, CHCHD2, UFD1, RPL23, MCM6, VPS72, NGRN, FBL, TUBB4B, RPS10, DIMT1, BRMS1, RPL18A, CRELD2, RPS26, TRAPPC4, PYCARD, SRSF2, TSR3, ACO1, TRUB2, PPP1R35, SLC30A9, FLII, POLR2J, EIF4EBP1, IFT57, PSMC4, NIPA2, PRELID1, SEC23A, MCM7, MCL1, SNRPA1, UBR4, PTPMT1, EIF2B1, RRP7A, RPL13, CENPM, PPP1R14B, ADPRS, DDX47, PSMC2, HTATIP2, CHCHD3, NAA10, PSMC3, SRM, TCEAL4, MTLN, IFI35, DDX39A, EXOSC4, UBE2N, BUD23, CCT7, SHISA5, DUSP3, UGP2, LSM5, MAP4K4, ORAI1, MCTS1, SLC25A3, TES, AP2S1, RPP21, PLGRKT, HSD17B10, MRPS7, LRRC61, CNN2, PTGES3L, PSMC1, NRBP1, RPS23, LYPLA1, RHEB, GOLGA7, HDGF, NEURL4, H2AZ1, EEF1E1, HDAC1, DNTTIP2, RBCK1, SLC25A1, SUPT16H, MRPS10, LAGE3, NOL11, GGCT, L3HYPDH, CDC20, C19orf33, TBCB, AHCYL1, ERCC1, POLD2, NMRAL1, WDR74, FASTK, MRPS15, CDK2AP1, RNPEP, RRAGA, PABPC1, C1orf35, PAIP1, NMT1, DCAF13, RBM17, POLR2G, CFL1, EXOSC9, REXO2, C19orf53, YWHAZ, TPI1, CDKN2A, TXNDC9, GHITM, SDHB, USB1, KPNA2, MRPL45, IDH3B, HNRNPD, HS3ST1, NOSIP, SYNCRIP, NOP53, BZW1, FDX2, OLA1, EXOSC7, PRPF40A, MPZL2, NONO, DDT, FNTB, MRPL43, BIRC2, PPP2R1A, DNPEP, MRPL52, PLAAT3, CLIC1, KRT18, IFI27, RALY, GSTO1, GNAI3, PDLIM7, VTA1, BOLA2, GMPPA, SDF2L1, AURKA, SNX1, SF1, SHARPIN, SH3KBP1, RBBP7, METTL26, TUBB, YBX3, CTNNBL1, NDUFAF3, SDHA, DDX49, SRP68, WDR77, GSTO2, TPD52L2, BECN1, ECHS1, TACC3, EIF4G2, MAGOH, PSENEN, HAX1, TAF10, RNPS1, NUDCD2, WDR3, HSPA4, HDAC3, SEC23B, JUP, RPS17, RRAS, YWHAE, ARHGDIB, RPS19, NELFCD, CHLSN, SMC3, KRT7, ALKBH6, MRS2, TRIP13, FARSA, SNX5, CAP1, MAP2K2, GADD45GIP1, RBM42, EIF6, RPL35A, MRPL1, IDH3A, PCBD1, IFRD2, YARS1, PMEPA1, EWSR1, CSDE1, SMOX, CDKN3, GTF3C5, GEMIN7, COPS7A, GTF2E2, NUDT5, CEP20, PPWD1, GFUS, RPS4X, NSA2, PRMT1, PLEKHB2, SLC25A5, SGK2, NFU1, PCGF5, COX4I1, RNF4, MRPL20, RACK1, PSMB7, TRIR, MRPL3, FMC1-LUC7L2, RWDD1, GEMIN6, RPL30, SEC61G, ILF2, PSMD4, HAT1, PRDX4, TUBA1C, NPM1, ACAA1, TSPO, BCS1L, PDRG1, ALDH9A1, TAX1BP1, SNX17, CCDC85B, PLK1, RTCB, NAA38, CDC42SE2, COX8A, RALB, THRAP3, MYL12B, EZR, MPV17, AK2, UBE2S, UQCRH, MRPS30, PLAU, NSFL1C, RAB6A, TAGLN2, SMUG1, MRPL24, EBNA1BP2, PITHD1, FUOM, EEF1B2, LSM4, RPL10A, ESD, CDKN1A, BCKDHA, CCNB1, RUSC1, RPS24, TRAP1, INTS14, ACTN4, RPS25, ZFYVE21, MTG1, ATP5F1A, MAPRE1, PSMD8, BCL2L2-PABPN1, RPL32, HSP90AB1, LSM3, ATP5MF, RRM1, ADSL, DGCR6L, UQCC2, PPM1G, PSMA1, DTYMK, RNASEH2A, GGNBP2, ERAL1, GATD3, COTL1, FIBP, COX7C, SMIM15, SNRNP40, VBP1, UBE2L6, DCXR, RPS5, COMMD8, VTI1B, VDAC3, AURKAIP1, AP2M1, FKBP1A, CHCHD4, TSEN34, BUD31, PPP1R11, PQBP1, EFHD2, NAPRT, POLR2M, MCRIP1, ZCCHC17, PARK7, PSMD13, IAH1, TUBG1, PHB1, GTF3A, HNRNPAB, STX8, LAMTOR1, SUMO3, MICOS13, CORT, VRK1, PARP1, PSMD11, RASSF7, DPCD, GLA, MOB1A, RMI2, NUCLEOLIN, C12orf75, U2SURP, COMMD5, HMGB1, MAD2L1, TRAPPC5, CISD3, TARS1, EOLA2, COPS8, TINAGL1, CACYBP, HMGA1, PAAF1, LSM10, PPP1CA, EIF3I, DDX52, UBE3B, RNF114, DPF2, SMS, CPNE1, LSM2, PRDX2, HARS1, FAM50A, XRCC5, TMEM160, EIF3M, SERPINE2, KXD1, IGFBP6, ERH, SLC25A39, TMEM177, POP4, NACA, TSEN15, LARP6, KRT8, POLR2L, RPLP2, WDR1, MYL6, CFAP298, HADHA, GLRX2, CS, CBFB, NNMT, HIKESHI, ARPC2, TIMP2, C1D, DRAP1, NUBP2, NELFE, PSMD2, DDIT4, DMKN, HES4, COX6B1, NCBP2AS2, HAUS1, SNRPG, TARDBP, METTL17, ZDHHC4, ITGB1BP1, PPP4C, MLF2, EMG1, LAP3, TFDP1, G3BP2, JAGN1, UQCC3, YDJC, PRDX5, CALM3, RPS19BP1, OSTF1, ANP32B, NDUFV2, EIF4H, BTG3, OAZ1, CHCHD6, RBM25, GTPBP4, ARL2BP, AP5S1, COQ10B, SRSF3, MRPL28, MRPL58, PCLAF, SRSF7, GSPT1, HSPD1, DENR, MRPL37, STYXL1, RAD23A, TMEM126A, PSMB5, CIAO2A, ABT1, NRBF2, RPS15A, TMA16, PHF19, TOMM40, MIS18A, DECR1, MCM5, TPX2, ECI1, MRPL11, BTBD6, DCTN3, POP7, GNB1, HNRNPH3, SVBP, CYRIB, MLX, TIMM21, CCNC, PPCDC, NTMT1, NAPA, EIF3G, ADRM1, NSUN5, ATP5F1B, PCCB, TLCD4-RWDD3, COMMD6, GLRX3, YWHAH, TAX1BP3, FARSB, RPS9, ALYREF, MRPL47, PA2G4, DDX56, PSMF1, TFPT, ARMC10, QDPR, TOMM6, SUCLA2, RPL39L, ABCF1, RANBP1, PRPF6, NSUN2, SUMO2, PREB, SMARCD2, MRPS26, CLK3, NDUFAF2, RPP38, EIF4A3, CORO1B, ZWINT, B2M, ADK, RPL18, ST13, UBE2A, TRIM28, EIF2B5, SLC39A4, YIF1A, CCDC43, PTGES2, EEF1G, SNX7, FAU, EIF1, CAPN1, MIF, MPST, HYI, CETN2, TMEM106C, POLR2E, SLC39A11, AIMP2, TOMM7, WARS1, BLOC1S2, TRAPPC3, NDUFS8, MOCS2, DCTN2, HEBP2, TCEA2, VCP, CNN3, MZT2A, CCDC124, C1orf122, TTC5, SACK1D, KIF22, TCERG1, CCDC86, COQ6, PSMD9, NDUFC1, TALDO1, RRP36, HNRNPA2B1, RPL24, CMAS, TAF9, OTUB1, MT1E, RFXANK, MTHFD2, RBMX, CCND3, DDRGK1, TCEAL8, UGDH, RPL36, PTP4A2, SF3B2, RPL12, PSMA6, CDC6, MRPL16, UQCRC2, CREB3, COPE, PSMD7, UBE2D3, NDUFA11, EIF5A, MRPL9, COMMD7, GSTM3, PRPSAP1, JMJD4, NDUFS2, SEC61B, SEPHS1, TSFM, ANTKMT, SRA1, SLC25A10, SSRP1, MZT2B, CSRP1, CPSF3, MRPS18A, NKIRAS2, SNRPB, COG4, NSMCE4A, RPL13A, CBR1, PDLIM2, MRPL42, MAL2, XPNPEP1, FBXO22, HSPBP1, LRRC59, RPLP1, CKS2, TCP1, MYG1, PPHLN1, TEX264, CCND1, MYBL2, DNTTIP1, VDAC2, PLS3, DNAJC7, DTD1, TIMM50, ATP5F1E, VAMP5, PFN1, AATF, DNAJC8, GOT2, PBK, ACOT2, RBM23, HMOX2, MRPL38, CUEDC2, UBE2I, C1QBP, NUBP1, RPL15, LYAR, PIN4, PGAM1, NIPSNAP2, RPS12, ERI3, ACTN1, RFC2, ZNRD2, LMNA

Column: supp_gkw700_nar-03294-met-g-2015-File019.xlsx-DE_Genes-Gene
Caption: SUPPLEMENTARY DATA
Genes (462): SLIT1, MAL2, TAF7L, SLC10A1, SRSF12, CATIP, FOXP2, ADM, SORBS1, PLSCR2, KPNA3, GDNF, ZFAT, SARDH, TFG, C8orf34, YIPF7, SMIM43, CALM3, PFN3, RMDN2, DCC, LIPC, UBE2D4, DPYD, MAK, TOP2B, GP1BA, RPL17, PIGL, ELN, CFAP53, DAZL, ACTN1, CD79A, ALDOB, CTNNA2, GNG7, EWSR1, EPOP, CFAP61, KHDRBS2, CD5L, PLET1, GALNT8, MALL, LAMP3, RPS4Y2, SPC24, TNFRSF8, NCKAP1L, CD244, IDI2, PSMA8, BNIPL, BTG2, SMIM17, SYCP3, RPS8, EMID1, SLC25A30, AMDHD1, CLIC2, CTNND2, TG, JAK2, RPL3L, TSGA10, GATM, SSBP2, LAMC3, DERL3, CDC20B, SOD1, PARM1, VN1R1, ESM1, BEGAIN, INTS15, URB1, TGFB3, CXCL10, SCD5, TMSB10, GLIPR1L1, TMEM217, GYG2, EML5, TFPI2, S100A2, GTF3C1, RPS28, RPS26, ARGFX, TMSB15A, CIB2, LGALS4, MT1B, ECT2L, RPLP2, STEAP1B, SEMA3D, MADCAM1, CNIH2, LGALS3, C10orf62, CNKSR1, CDK10, ATL1, COXFA4L2, KIF12, CATSPERQ, PHETA1, ZNF707, PLA2G1B, NR0B1, CYP7A1, MSMP, CHSY3, PRPH, ADH4, CHCHD10, RFESD, PARD6G, NOP9, NACA2, HEXD, SEM1, UBE2NL, ZMYND10, HINT2, PTTG2, SCNN1A, ADIPOR1, VDR, PCBP3, KIAA0408, COTL1, DMAC2L, DOP1A, MT3, ATP1B2, STAG3, NTRK1, NME3, PCDH8, NKPD1, RPL41, HDAC10, HPGDS, MAPK3, ZNF454, MYL6B, RAB11B, MAU2, GNAL, CCT6B, ENOX1, TMEM71, ARHGAP11B, CD48, ROPN1, SP4, MNDA, SMIM8, GSTM1, CMPK2, NCCRP1, PARP15, PRELID2, ROMO1, CCDC144A, S100A10, SMO, RHO, PRSS27, TSPAN16, HPCAL4, SSU72, GUCY2C, SHH, NRIP2, RBMX2, PSMB10, HSBP1L1, TPO, ZC3HAV1L, SUMO4, MDH1, HNRNPA1L2, ATP13A4, ERF, CASP5, RPL11, CLEC2L, SNX24, POMT1, MEX3A, EIF1AD, H4C4, IFI27L1, ATP6V1E2, RAB19, TMEM61, MPND, KRT24, ECM1, SCAMP4, CTSK, TMEM59L, RPL3, RAB1A, CDH7, ACTB, PUF60, RBBP8NL, RPE65, TMEM107, OSCAR, RPS6KA1, EIF4E1B, CSRP3, HYKK, HSPB2, DAAM2, TMEM102, SPTLC3, TPRN, EID2, BTF3L4, TMSB4Y, PTP4A3, UBXN6, CAPN2, CLDN14, ATP6V0C, SGCD, NICN1, CGN, OLAH, CDC14A, MDH1B, TUBA3C, PAIP2B, GPIHBP1, RPL36A, CCNP, KAZALD1, RAD51D, DEPDC4, SAT2, MAPK10, CSNK1A1L, ADAMDEC1, HPCA, CSPG4, MATK, TUBA4B, ELOA2, MIA, SNX30, TYR, SERGEF, NHP2, DNAI4, EBNA1BP2, GRTP1, CLDN5, PPP1R14C, TPH1, DOC2A, HMGCS2, MYL1, C11orf16, SYP, RAD9B, AKAIN1, CNBP, ERO1B, ZNF221, UQCC2, CD14, NEK8, VAMP7, SLC51A, HDGFL1, METAP1D, TMEM252, RAI2, LAG3, VTN, XCL1, TUBB1, TM4SF5, MYF5, PLB1, ZNF80, UCHL1, PARK7, CELF2, PEAK3, VMAC, RPL27A, EPCIP, RHOB, CEACAM7, XPNPEP2, RPL9, NKAIN1, C14orf132, PPARGC1A, C1QC, ZNF273, COX8C, HSBP1, UBE2V1, NAP1L2, ARL10, TSPAN9, CDH10, PON3, RPS16, GNA14, CRTC1, TAGLN3, SHCBP1L, HSPA6, RHOA, HIC1, NHS, TMEM47, CLTCL1, C12orf76, ELAVL2, GPNMB, NEUROD1, ANPEP, CIMIP4, TTC34, DAG1, STOML3, AKR1C4, P2RX6, EFEMP2, VDAC1, TRPA1, SPIN2A, HSD17B6, GDF1, CCNB1IP1, MPZL3, RAB9B, ELAC1, NPM2, FCSK, RPL23A, PABPC1L, CAPN3, OPN4, RAB5IF, REC8, EIF1, UBD, RBM39, ZFR2, PFDN6, EIF1AY, KRT71, TGM3, TM4SF18, TMEM125, CALML3, RPL12, PPIAL4A, CDNF, PLIN1, MED13L, DNTT, ZNF658, EIF4EBP3, TMED6, RSPH14, TYW2, SKP1, ASPHD1, PABPN1L, SRL, SERF1A, NACAD, DRC12, CHP2, RPL10L, PTGES3L, CAPNS2, LMAN1L, TRAM1L1, LTB, NIPSNAP3B, GABARAPL1, COX6B2, OSM, SERPINB7, SLC5A4, SLC6A15, DEGS2, SLC38A3, CCR1, IFITM10, ILF3, NCF1, PODN, TSPAN7, NT5M, ITGA7, PAIP1, JUN, PCMTD1, SYNM, RBM24, ASAH2, NME8, HBA1, TMC1, CCDC83, PTMS, PTDSS2, ATP5F1D, ACMSD, OST4, ADGRG7, GOLGA6A, CAMP, ACTR3B, FAXC, CLDND2, ARPP21, TSPAN10, CDK11B, TMEM67, BEX3, MAP1LC3A, WRN, HNRNPCL1, ATXN1L, RAB7A, PGM5, ANXA8, BUD13, TTLL2, CH25H, SOAT2, FGFBP2, NGB, STMN2, NPTX1, NMNAT1, RTL1, KRABD3, LDHC, B3GALNT1, TRA, LDHAL6A
